Paper: PMC5069461
Gene lists read by software from the paper's tables and supplementary files (Rummagene). Names were converted to human gene symbols, whatever the organism studied; row order is not kept.

Column: srep34862-s5.xls-Sheet2-GeneSymbol
Caption: Supplementary Data 4
Genes (97): DNAAF4, IRF7, TXNIP, CASP1, TREM2, SCG3, DNAJC5B, KMO, SAMHD1, SEZ6L2, CEACAM3, PRL, UBASH3B, AMIGO2, BACH1, C1QA, MAPT, OASL, ISG20, DHX58, SCPEP1, OR5D16, SERPINI1, OAS2, NRG4, HP, FN1, OAS3, H2BC21, HERC6, MSR1, RGS13, IFI6, ITGAD, PLSCR1, GLA, STAT1, SERTAD1, HLA-DMA, PEBP4, FYB1, TRIM34, HES1, CD86, EIF2AK2, CHRM4, OR2A1, CLEC4E, OR8G1, FMO4, ISG15, LGALS2, H2AJ, FGFBP2, PARP9, HELZ2, C1QC, OR5D13, CCL23, NCEH1, TRANK1, FXYD6, LECT2, AGRP, CD52, CNR2, LYZ, AIM2, IFI35, EPSTI1, NLRP7, LSP1, CLEC7A, ARHGAP18, GPX1, ARID5B, PLXDC2, RNF175, VSIG1, CLEC4A, FCGR3A, TMEM140, TPD52L1, KATNBL1, OAS1, CAMP, GPR171, NAIP, SIGLEC1, AREG, TNK1, RSPO3, PGA3, FZD7, SMPDL3A, PEX39, KIR3DL3
